Gene lists read by software from the paper's tables and supplementary files (Rummagene). Names were converted to human gene symbols, whatever the organism studied; row order is not kept.

Genes (5): MT-ATP6 MT-ATP8 MT-CO3 MT-ND1 MT-ND2
Column: main.nxml-Table_3-Locus

Paper: PMC11759642
